Paper: PMC6435518 (part 1 of 2)
Source: Rummagene, which extracts columns of genes from supplementary tables. Genes are given as human symbols even where the study used another organism, and not in the table's order.

Column: Table_4.XLSX-Database-A2M
Caption: DEG s from the heart tissue of Mus Musculus were confirmed (Figure 1B and **Supplementary Tables S4**)  AMI related targets collected through datamining  Click here for additional data file
Genes (853): TNNT2 ADAMTS14 AP3B1 CRH C3 MMRN1 PLCB3 TNNI3K KNG1 APOA1 FCAR ANXA3 PPIC ALOX5AP ABCC9 P2RY2 BDNF IGF1 SERPINA1 CYCS PDP1 SLC6A4 SELP PIK3C2G DCN PON2 MDK FTO S100A6 ADRB2 HLA-DQB1 MYOM3 APOE IL33 KIF6 TGFBR1 ENTPD1 SMARCA4 NAGLU NR1I2 WNT1 PLK4 SERPINA3 SULT1A3 CYP11B2 AHSP PIK3C2A SCG2 RBP1 ADAMTS17 GPT FABP3 CYP4F2 ADAMTS13 PTX3 IRS1 MTR MCL1 THBS2 CXCL12 NR3C2 PDCD1 F3 TLR9 ITGA4 JUP EDN3 ADAMTS2 TFRC DPT BSG BRAP HSPB1 PDX1 SERPINA5 CYP27B1 AGER PRRT2 SELPLG TNF ACKR5 CKM PEAR1 TUBB F9 TTR LDHB COL4A1 CXCL8 APLNR IL17A LDLR TNNI1 KCNJ2 CKMT1B F13B ANK2 ALOX5 LDHAL6B GCLC CASP4 EDNRA CLEC4A PARK7 HLA-DRB1 THBS4 MTNR1A TLR3 ALOX12B TAF3 SMPD2 SORD JUN F13A1 ABCB7 SERPINF1 PCSK2 PHACTR1 MED12L ACTA2 CD40 THAP5 NUDT6 VCAN PTK2 B2M CSRP3 CYP2D6 IL36RN ZACN LPA CYSLTR2 PLAUR CYBRD1 TNFRSF4 SOCS3 PFDN4 IRX1 MLF1 MME CD59 IL21 AKR1B1 THPO PROC S100P TIMP1 GATA4 CDH5 TPO CX3CR1 MDH2 SLC39A7 CASP10 ERBB4 TNFRSF11B PPBP ADRB1 ADIPOQ RECK INSIG2 INTS5 RHOA ITGAM CALM1 AMH ADAMTS7 AGT GAL CYP4A11 CXCR4 CYP24A1 MIA3 LIPG S1PR1 ENG SLC26A8 PSMA6 C18orf54 GJA1 CLEC16A PRF1 ACVR1 C3AR1 CTSG HAMP P2RY12 LCN2 SERPINA9 HTR2A ADAMTS1 CPB2 PLAT RPA1 AVP ADAMTS4 TNXB TUBA4A SLC6A18 AGTR2 PARP1 ITGAL BDKRB2 F2RL1 ROS1 CAT TNC ATP5PF PIK3CG AIF1 C4A F7 P2RY11 MKI67 GRM8 JAK2 GPX1 ENO2 KCNJ8 SH2B1 STRN ELOVL5 IL2RB AMBP FN1 P2RY1 BRCA1 HGF HSPB8 AKAP10 HMGB1 F10 LIPC ENPP1 SLC8A1 PCSK9 ADAMTS5 TAS2R50 OXT GNB3 ZNF85 CYP3A5 IL4R GPX3 HEATR5B TNFSF4 EPO IL12B CHAT PTGES CASR TTPA PSRC1 TUBA1B ANGPTL4 TNNI3 PLA2G7 CD34 DPP4 PGF CDK1 NFKBIA KCNJ5 PLA2G4A MIF CLEC3B GAPDH CNR2 CNTF SLC12A3 EIF2AK2 AGTR1 ADAMTSL1 KDR NPPA APOB IKZF2 EPHX1 IL4 CYP2C19 SHH CDKN1B DMXL2 ANXA5 ESR2 MMP10 ABCG1 SEMA3F NPR2 FLNC SMTN LDHAL6A STAT3 LAMA3 RXFP2 LPXN S100A1 PPARG BIRC5 ABO NSF ABCC6 GSTT1 LGALS3 CHKA ALOX12 F8 SOD3 IL1B SH2B3 CXCL10 UCP2 GP6 CALB2 OGDH PDE5A F2 HLA-DQA1 FADS2 PLA2G6 IL1R1 MMP8 PRORP TH SPARC TF SGCB CNR1 SELE PPIA F5 LCAT CD55 HBA1 WRNIP1 XRCC1 COX5A CASP1 SAA1 HFE TSLP BTN2A1 MEFV RLN2 ABRAXAS2 CKB INTS8 ADAMTS3 CST3 TSPO CD2 CLU SERPINE1 PRRC2A ABCC8 WRN IL2 TAF1 CCR2 F12 CYP7A1 CYP2J2 MYL3 USP5 CTF1 ICAM1 LTB SLC5A3 MBL2 PAPPA POU2F3 RETN PTPRC KCNJ11 HSPG2 IRF1 SERPINF2 KIF2C SLC17A5 PLA2G5 DNASE1 MT-ND2 REN FABP1 PLG THSD1 TP53 TRIM63 ACTC1 ADH1C F11 EP300 APOH ITGA2 LGALS1 COMT GZMB ITGB1BP2 HSPD1 OXA1L FGF2 SCAP CD151 CYP2C9 IL6ST C4B_2 CCL11 ITIH3 CTNNB1 IGFBP1 MPO CDKN1C COL1A1 TEK TMSB4X CPT2 PRL LBP HTRA2 PROM1 PYGB CYP1A2 CELSR2 KLK3 TOX TRIM54 MAP2K6 GRK2 C4BPA FGG VAMP8 HOXD13 BCL2 TNFSF12 IL10 GH1 CSF3 CCL3 GHSR LEP INHBA F2R FGA APOC3 CHKB CR1 APLN GC ADM SLC2A4 MYL4 CP SERPING1 KCND3 IL18BP ADAM8 VEGFA TGFB1 TIMP3 ACTA1 ITGA3 SREBF2 XDH SPP1 LGALS14 LTA4H NPPC NAMPT NFE2L2 VCL HIF1A HYOU1 IL6R FABP2 TNFSF11 IL38 HERPUD1 MYBPC3 TCF4 APOC2 MGP LAMP3 CCL5 APOA4 IL23R GSN SERPINA10 HSPA8 PPARA WARS1 MMP2 SORT1 AQP10 MAPK8 UTS2 KCND2 GSR CD14 NRG1 LY6G5B ADAM17 KCNQ1 UCP3 MYH15 GATA2 PGLYRP2 SLC9A1 DUSP2 EDN1 PPARD CAMK2G ANGPT1 GCG WDR12 INS HMGCR CALCRL CBS NFKB1 CDCA3 CARD16 NF2 DDX39B CD36 NFKBIL1 CIITA VASP TLR2 IL1RAPL2 GJA4 RXFP1 FAM20A XRCC3 HADHA CMA1 ALDH2 ESR1 CASP8 NGF SGIP1 ACKR2 CHI3L1 PAFAH1B1 NHERF2 ITGB3 TIMP2 ZFHX3 PSG2 GSTP1 RPS27A MTAP FCGR2A PECAM1 CREB3 ALDH9A1 POMC RAMP2 SIX4 HP KRT5 VIP PROZ MT-CO3 PRKAA2 HNRNPUL1 HBEGF DRD1 TNNC1 BMP7 THBS1 CHRM2 IL1A HSPA4 GDF15 COG2 USP4 LDB3 IL5 MAS1 SELL ADA ITGAE ADCY10 UGT1A1 IL2RA GP1BA PRKG1 ZNF627 FABP12 AGK ALB HRG FLT1 CASP3 TTF2 FAS CDKN3 LTA MTHFR APOA5 FGF1 PLAU G6PD CCL2 CASP6 IRS2 TBXAS1 BPI IL16 NRP1 CETP SERPINB8 ABCA1 TFAM MAPK14 HLA-E OPRM1 PTEN VWF HELLS KLK1 FGB MMP13 VTN PF4 KCNMA1 HSPA1A APOA2 HPS1 ATR NOS1 ELN DCD ALOX15 TNNT1 VTI1A MTERF1 COL3A1 HTR3A CHGA LRP8 IL17F SERPIND1 CAMK2D CRP ABCG2 IL1RN CTSD SOD2 AKT1 APEX1 MAPK10 EGR1 DKK1 ELANE SETD2 GP5 SYNCRIP EPOR CD163 ABCB1 ADD1 CXCR3 NPR1 NOS2 TUBB1 IL6 LGALS2 TIMP4 LPL ADH1B FSTL4 PALLD PON1 NPY GHRL CPT1B OR2A25 ACE ACE2 WDR36 CYP17A1 SLCO1B1 S100B CCN2 WDR31 ARG1 INSR PDE4D NUP93 AR CASP7 SOD1 SCN5A SERPINB2 CASP9 SHBG TAT NPPB PI3 TNFSF10 P2RX6 LRPAP1 BSND SIRT1 SNX19 PRKCA SRC IGFBP3 FBXO32 OLR1 NOX5 TLR4 MCM10 GOT1 CTSB IL11 ADRA2B TFPI CALCA ATP2A2 CYP3A4 PROCR CD40LG SP1 TXN LPO KRT74 VDR CXCL6 HPSE CASP14 BAX CLDN5 CD63 EPRS1 RCAN1 C4B CD79A ADRA2C KCNE1 BMP6 CDKN2A PTGIS DCC FTH1 FCRLB AHSG TRPC4 CYP2B6 LDHA FXN CPQ VKORC1 BDKRB1 UBAP1 CDKN1A PPARGC1A MEF2A ITGB2 KITLG CXADR SAA4 VCAM1 BGLAP WDR55 TNFRSF1A CASP2 MB CASP5 CA3 C1S GCLM TBXA2R PTGS1 CASP12 ENO1 ADRB3 TLR5 PLCB4 LDHC MMP14 SMPX BRINP3 ZNF132 PRKCE MRPS6 IFNG PTGS2 TNFRSF1B MYOCD P2RY6 POSTN MMP7 COL4A2 IRF5 BLZF1 OR13G1 CCR5 ANGPT2 AKR1A1 STC1 GSTM1 SERPINA4 IL18 KCNE2 PPIG SERPINC1 LRP1 AMPD1 ADORA1 SCARB1 RAMP1 MMP1 MMP9 GLUD1 PLA2G2A DIO3 CKMT1A MYB CKLF MYH6 LAMA4 PON3 IL33R ITGA2B SRF ECE1 CLOCK CTLA4 GGT1 HMOX1 TGIF1 ITGB1 CDKN2B MMP3 CYBA CKMT2 IGFBP7 PLA2G3 THBD CYP2C8 BMP2 CFH GOT2 MAPK1 IL13 NOTCH3 NOS3 TMPRSS11B MYH7 ILF3 GLA

Column: Table_6.XLSX-Vasodialtion-Gene_Symbol
Caption: (Figure 5A), GOI network (Figure 5B) and the “gene ontology-effect” network (Figure 5C and **Supplementary Tables S6**)  Targets related with pharmacological effects  Click here for additional data file
Genes (1518): COL9A3 HP JAK2 MPZ TBX5 WT1 PAWR NOX3 MMP23B IL1RAPL2 MT-ND6 F8 HSPD1 CD36 SLC8A1 UTRN ADCY10 GNAI1 BOLA3 HADHB SLC29A1 TGFA FOS GORASP1 VDR PRKAA1 DNMT3B KCNA5 COQ10A BCR DNAH11 FXYD1 ITGB3 SELE STRA6 HTR1B PROX1 JUND LTBP2 FANCG GBA1 SLC22A5 ITGB2 CST3 NTRK1 PMEL WDPCP UCN DUOX1 SH2D1A HMBS CLIP2 PVR BCL2L1 MAPK9 CLDN4 ABHD16A CRKL HTR1A TRIM73 MAPK1 COX8A RYR1 SLC2A1 TGFBR2 ITGA7 TERT PKP2 CCL17 NOS1 CD8A GTF2IRD1 OPA1 IL12A NOS3 TF TPH1 FGF5 HACD1 CTSG BCL2 ACTA1 GTPBP3 FOSL1 TNFSF13B IL1A IDUA SERPINA3 MMP14 S100A8 IRAK4 KCNN4 BPI G3BP1 MT-CO1 HSD11B1 PRKAB2 KDR ST6GALNAC1 COMP SMAD2 VCL TPM3 GLP1R RNASE3 ANKH BRIP1 PRPS1 SCNN1B CD177 PIK3C2A DPP4 MLXIPL SLC25A20 RTEL1 CLEC11A IDH3B TRIM32 IL12B PRKAB1 FOXO1 SP1 BGN CTNNB1 FBN1 PPP1R12A ATP2B1 SERPINA1 CP RBP4 PYGM PRL DNASE1 PIP5K1C STEAP4 MAFK LAMP2 IL2RB TG COL6A1 BBS1 MTTP HSPG2 LOX SLC25A4 UMOD SDHB USF1 FBLN5 DSC2 ITGA11 NOP10 ACACA CPLANE1 IMPACT MAX MSR1 MYOCD APEX1 HIF1A EXTL3 EDNRB CD59 IFNA2 TGFB2 MEF2A GJA1 TBXAS1 SHC2 IPPK CADM1 TNFRSF14 SFRP2 HSPA1B SPEG MVK MYH11 CAV1 SDC4 SHMT1 CAP1 NR1H4 SOD2 PEX12 ADA2 MTHFR SPHK1 IL2 TACR1 PTPRU GABRD POLG LRPAP1 BAG6 PRDM16 LRG1 HADH SLC27A4 FTO AACS DYNC1H1 SCNN1G MYBPC3 CYP2B6 MYH7 NAGLU NLRP3 POMGNT1 VIM ITPR3 FGL2 ECE1 CYCS MAS1 CD180 JPH2 PLAT MYOZ3 GJB2 SMC1A RFC1 ITGA1 IL13 FBN2 SH2B3 DNAJC30 PPARD COL17A1 CSF1 STX1A DNAJC19 TRPV4 IL2RA POU5F1 MT-ND5 FURIN CASP1 CNR2 ENPEP POMT2 DOCK6 SKP2 MLLT3 CYP11B1 HGSNAT CAV3 DDR2 MYH14 FANCI TTN MT-ND1 ITGAV FLT4 GTF2I C5AR1 HMX1 TNFSF11 USP8 SCN2A XDH BBS7 BLM PTX3 KCNK5 CNR1 LAMA4 GLA SOCS1 GSTA1 SP7 IGFBP3 IGF1 PDZK1 MYPN ADIPOR2 STAT1 APPL1 HFE SMAD4 NOD1 HDAC9 ALPI TWIST1 SMARCA4 CASP12 MYLIP ADRA2A GNAS PRRC2A GHRH HLA-DRB1 IL17F PPP1R12C PEX11B PTPRC SCN5A RTN4 COX7B TMEM54 F10 VCAN APLP2 RYR2 TRIM50 HNF4A ENO1 CCR7 COMT RLN1 RGMA NDUFV1 CES2 ELP1 HMOX1 SHH TXNRD2 BMPR1A STK25 TNFRSF13C PCSK6 PAFAH1B1 CCR5 HARS1 SRY REN SARS2 OTC ADAM10 GLG1 CYP1A1 PDP1 STAT3 CFTR IRS1 MKI67 THY1 BMP4 ATP4B MBL2 PPARG GSTM1 HTR1F RAD50 ITPR1 VDAC1 IL4 HDAC8 ELL DPM3 GTF2IRD2 RECQL4 CASP9 SGCB ALCAM RFC2 NFKB2 GATAD1 ELN PEX19 ANGPT1 STK11 MAPK7 BTNL2 BAK1 CISD2 GGT1 HSPA9 SNRPN PAOX SOST MT-CO3 GHSR HTR2B PROKR1 GHR GDF6 ACTB CLDN3 TEK MYBPC1 TNFRSF1B FABP3 CDKN2B APLNR FHL2 PTK2 MET UTP25 S100B DCXR PRKAG3 MMP3 IFT172 HCN4 GSN DSG4 FER GRP AGT PDHB GCG CRP TINF2 MLYCD TOR1A CHML GHRL FANCF FAS PRKG1 SYNE1 GSTT1 PLCB4 KCNK2 HSP90AA1 DSG2 ADRA1B IFNA1 KIT RORC GDF11 BAG3 HJV PF4 ENG GSX1 MYC TNF P2RX1 FANCL ABO FBXL4 CYP11B2 IGFBP4 ESR1 UGT1A1 AHSG AVP RAB3GAP1 NR3C2 CLMP PRTN3 VWF CYSLTR1 GJA5 SCN8A RNF128 FGF23 HELLS EMD RO60 MMP12 SEMA3D ERCC8 MT-CYB SMAD1 AR GPHA2 AIMP1 SERPINC1 RPS6 BDKRB1 ITGA3 DCLRE1C PTEN ABCC9 ANXA5 ATXN3 FOSB TAP1 DAG1 CHRDL1 TLR3 MAPK6 HEY1 MMP7 SLC6A4 MTMR3 DVL1 BGLAP HLA-DQB1 B3GLCT PRKCE NRAS KCNMA1 TTF2 THPO FANCA KL MT-ND4 BSCL2 MFAP5 GMPPB HLA-DOB BUD23 GPC4 ITGA10 YWHAE KCND2 SLC33A1 CSF2 PTPRJ MYH6 CYP2C8 RPS27A PDLIM5 CYP2E1 MYOT ADRA1D EIF4EBP1 ELAVL1 TPO APOE NAGA BAD ERG SMAD6 SFTPA1 TGFBR1 MMP8 P4HA1 PUDP NCF2 PIK3CA SULT1E1 ITLN1 HSF1 GPI PRM2 UBR1 ATP5F1B IDH2 NFKB1 MYL2 TLR8 ALPP ESR2 ASPA ALDH2 ALMS1 LILRB3 SMAD7 FANCC BNC2 NOX5 KCNJ5 PITX2 BMP6 NPR2 ANGPT2 ZAP70 ACE NUB1 MYD88 TLR4 CETP MST1 RASD1 PPARA IFT27 UCP2 P2RY12 LIF BCHE NSUN5 FKBP1B NAMPT NOX1 HSPA4 GZMH AQP5 MAP2K5 KCNB1 USP9X DRD2 SIRT1 CDKN1B F3 CD68 POMK IL18BP EGFR MASP1 EXOSC9 UTS2 RXYLT1 TREX1 NOS2 PIK3CG ACE2 RUNX2 MICB ALLC SKI GAST MCL1 LAMA2 MGME1 PRKCA CD200 PRDX3 KCNQ1 HRAS CKB PPBP IGFBP1 INTU PDK4 HLA-DPB1 LSP1 DSP RAD51 TRB AGER TBL2 CEP290 SLC2A10 CTF1 SERPING1 MAPK10 PEX5 ACD ERCC4 PRICKLE2 KDM5D NRG1 HTR7 ID1 LRP1 APOB NKX2-5 PLAU ROCK1 METTL27 SON MLX LEPR NEUROD1 F2RL1 MPL TGFB1 ADORA1 FGA MAPT SMAD3 MIB1 PPP1R14A SLX4 HLA-DRB5 SELP HAO1 RNF123 ARL6 MAP2K2 MYL6B PAFAH1B2 SDCCAG8 TIPARP LAT2 GNRH1 NIF3L1 CCL2 FEV COL5A1 PARVB NIPBL NISCH PLA2G6 ZIC3 PEX2 TIMP2 VEGFA HSPA5 PTHLH OLR1 NDUFAF2 WRAP53 NUDT6 HMGCR LY86 IL33R XK NOX4 HADHA CD34 GIP CNNM2 NPPC KRAS GPX1 FANCE ADAM8 HLA-A PF4V1 LAMC2 HAMP ADIPOQ PAPPA CYP3A5 HLA-G PRDX6 TNNI1 ANKRD1 KITLG KCND3 ING1 NDUFS4 PTPA ADRA1A HSD11B2 VEGFB APOC3 MAOA ACTG1 AFDN ADH1B HCCS GATA5 COL4A2 MYH7B STAG1 FSHB PDCD1 PLN TNFAIP6 FUT3 NPHP1 MYO1G ALB CDH17 BOC TRAPPC9 COG2 ADAMTS1 RAI1 PTGDS STS TPSAB1 ADRB2 PPP1CA GCK AMH RAC1 CYP3A4 LIPA ATP5F1A TSFM VIP MME SPHK2 IFIH1 BDNF CYBB ADM HIRA USB1 NR1H2 SLC25A3 HRH2 SMC3 CCL3 FLT3 PRKDC CALCA CSF3 PROKR2 TNFRSF4 EXT2 GSR DMD PDCD4 CYP17A1 CSK BFAR FGF9 BBS9 BMP1 SPINK1 AGL PDE4A IL1RN CAT TTR GTF2IRD2B SART3 FRZB PDE3A DHCR7 PEX1 PDAP1 AQP4 SLC2A4 SPDYE1 PCSK9 PGM1 SHBG ATM PRKCD CD44 RNF31 TPM2 SP2 FKBP1A FGF2 CDK4 ARFRP1 ATP2A2 PIAS1 APOA1 CPB1 PRKAG2 DNAH9 GRK4 BBOX1 NANOG ENPP1 IL5 IL1R1 AQP2 CD79A CHL1 SGCD IL1B LGALS3 COL4A1 PLTP P2RX7 LAMA1 SLC12A1 EGF FANCB SDC1 ANG UBASH3B POU2F2 RBPJ MTOR APOC2 AQP7 RHD VCP LZTFL1 IFNG STAT6 RCC1L TRDN ADH7 CRPPA CCND1 POMT1 G6PD PSMD9 ACADVL MKKS FANCM FANCD2 KAT6B NFATC4 ID2 NBN SDHD C1S RNLS VPS13A TNFSF10 AMPD1 DLL4 CFP NLRP12 SLC17A5 GEN1 FGFR2 SLC24A3 AGRN IRAK1 SDHAF1 CUX2 IKBKB KLK8 FCGR2A DCD IL33 PEX3 RAD51C LRP5 MMP1 BSND PEX6 COQ9 HSPB1 IL6 ITPR2 IFI44 ABHD11 DEFA5 DHCR24 FIG4 CASR CDH5 OPRK1 CUBN CD40LG TMPO GFAP HMGB1 TNFSF12 DCN ABCB6 KCNJ11 TFPI CPT1A EPG5 CALR ATP2A3 DLL1 TJP1 BMPR2 HLA-C ANK3 LYVE1 NF1 CDH13 PTGER3 TGFB3 BRCC3 TBXA2R KRIT1 TNNT2 LIPC ADORA2A TENM3 BBS12 ILK TNC KLK1 DNTT FIP1L1 D2HGDH KCTD11 DDAH2 GP1BB TPM1 ADAMTS4 PON1 GATA6 MAPK3 GPC3 TXN CRLF1 PLA2G1B UBAP1 CTSC KRT18 TLR2 CDKN1A THBD CDK16 IDH1 VCAM1 SOX9 LY96 HAVCR2 CASQ2 ALG1 HGD WFS1 HDAC2 ACAD8 APP COL5A2 FAH ANKRD11 EPO B2M C1QL1 AK2 CD14 IL6R ADRB3 SMS MEF2C HSPA1A OXTR KNG1 AGTR2 ADIPOR1 KCNK6 ITGB1BP2 TTC8 LTA SNAP29 BBS5 PRDX2 ITGA6 FOXO3 MAPK14 MMP2 PLCB1 SERPINE2 SH2B1 POSTN COL11A2 SPAG8 HTR3A ATG16L1 GCH1 BBS2 AXIN1 PTPMT1 GRIA1 KCNAB2 GRN OGA CDC42 UCP3 CYP21A2 PEX26 VPS37D LIMK1 CRH SELL ERBB2 IZUMO1 PDLIM1 CRYAB CHMP2A DTNA MSH2 LPL COL14A1 B3GALNT2 SCN3A INVS PLG GATA4 PCSK1 ITGA8 KCNH2 RHOD PNPLA2 SLC6A2 SRC UBE3B CR2 ITGAM BDKRB2 UBE2T ACSL1 PDYN ARVCF ICAM1 ACTC1 HPSE2 TP53 F2 CYP2D6 BBS4 HPSE VHL MSMB ACADM SH3YL1 NPHP3 PARP1 VASP TNFRSF11B HMGA2 APCS PTGS1 HTR2A CD86 NTRK3 APC PTGS2 PEX16 SRF LTBP4 IL10 CCHCR1 SPTLC1 APOC1 F2R TBX1 HMOX2 ELANE ALDH7A1 NGFR ARSB DLD S1PR3 LTB KCNK3 ABCC8 EIF4H ITGA2 LMNA CIITA PLPP1 IRF5 HDAC1 AGTR1 FHL1 TGFBI AHSP NPC1L1 P4HB TCAP SLC27A1 ALOX15 EDN3 GDF3 IGFALS BBS10 PCSK2 SETD2 RNMT PTPN22 ARG1 AMPD2 MMP13 BBIP1 HBG2 PEX14 CXCL8 KARS1 ALDH9A1 ATP6V1B2 BMP2 TNNT1 FLT1 PEX10 CEBPB TH IL23R PSEN1 NHP2 ABI1 PRKCB TSHB PRDM6 BIN1 MFAP4 FKRP TNNC1 SDHA ITGA4 COQ7 AQP1 MAP3K5 TIMP1 PEPD B4GAT1 CXCR4 NOTCH3 AKT3 FZD9 ABCC6 CTSD MLN ACAD9 DBP BRAF MYEF2 DLGAP1 PTH AKT1 LDB3 DYRK1A TIMP3 CXCL16 TRPS1 IFNGR1 CYFIP1 JUP DAP CCN2 NPHP4 GCA MDM4 RAD21 CSF3R TNFRSF10A EYA4 NPPA AGPAT2 SFTPD MAP2K1 IKBKG MEGF8 ERCC2 ATR BAZ1B IGF1R NGF NPR3 FOXC1 ERAL1 ARHGAP31 PPP1R13L SMARCA5 CX3CR1 RIPK2 CASP8 PDGFRB LDHA SRSF1 GUCY1A1 NCF1 SELPLG SPP1 LCN2 PI3 KCNH1 PAG1 PEX13 PLCG1 ADRA2B RELA F7 NPY CALM1 MEFV MIP PRKAA2 B4GALT1 S100A12 MYO6 GSK3B DKC1 CPT2 PFKL BIRC5 CNN1 FOSL2 APOH PRKAR2A TNNI3K DYM CREB1 BCL7B WRN FOXC2 RRM1 NFE2L2 MT-CO2 JAG1 APLN EDNRA RPS6KB1 PROM1 NTF3 TWIST2 LOXL2 GSTZ1 C3 HRH1 FN1 MDK RARRES2 LPA HBEGF GALNT17 HAVCR1 CNTF DES NR2C2 CD83 SELENON GTF2A1 TNFRSF1A DKK1 ADRB1 HSPB7 SOX18 EPHX2 PDF ITGA2B ERCC6 ATP12A CHD7 PCNA CDKN2A WARS1 PDGFB SLC37A4 VEGFD CACNA2D3 RAF1 CKM EDN2 PDE5A SLC9A1 BEST1 PNKD ITGB1 CXCR1 FASLG CD5L ENHO TGFBR3 EEF1A2 GAA VSX2 TMEM43 RBM20 FKBP6 MUC16 C4A FKTN SOD1 PECAM1 MYLK3 NSD1 PCSK5 ADCY5 JUN CCL5 MPO SOAT2 ACTN2 ADA NES TWNK LBR BLK MATN1 APOA5 TNNI3 VIPR1 PIN1 HCN2 MGP ERBB3 CYBA AQP3 TNFRSF25 IL21 PLA2G7 ZBP1 CHGA UTS2R PRM1 MAK TAC1 BAX TMEM270 PTK2B PHEX NOD2 ADCY7 XRCC1 PBK MCPH1 IL18 AOC3 PLCD1 EGLN3 MAPK8 CAPN2 MCM10 SERPINF1 IVNS1ABP MYOZ2 SCNN1A COL7A1 PIGW POMC INS LARGE1 MKS1 F5 TBX18 INSR TFAM GLS2 SPARC CFI ADAMTS3 DOLK ATP1B1 ITGAL CHM LMNB1 RBCK1 IARS1 HSD17B10 LMNB2 TRPV1 RAB3GAP2 PRELP HLA-B HBB PDIK1L PARN GBE1 CSRP3 PKD1 SULT1A3 WDR35 PTPN11 KLK3 PDGFRA NOTCH1 SLC27A6 HGF NEK8 UCP1 MYL3 NDUFB11 PIK3R1 COL4A3 IRS2 CHKB GPT PSEN2 GDNF CAPN7 NPPB CAST BRCA2 ACHE GDF15 FOXP3 TKT GNB3 RXRA SMUG1 ABCB1 ACTA2 CTSB TRA GLS POMGNT2 FSD1 MB NRCAM COL1A1 FUCA1 NSF SERPINE1 GH2 MMP9 TRIM21 CTLA4 MICA NEXN TES CHI3L1 CDKN3 COL3A1 DNAH8 TRIM74 KRT8 PPARGC1A LEP AARS1 EOGT CANT1 CS PXT1 RARB CTC1 CXCL12 HSPA2 AIFM1 ASPM KCNK1 PNMA2 GAPDH RETN AIP EDN1 HPD HTR1D MN1 HPRT1 PRKAG1 CASP3 TIMP4 MYO7A HLA-DQA1 SST UFD1 SGCA GH1 EFEMP2 PALB2 GLB1 TNS1 DIABLO PIGL AKR1A1 UCN2 SYNE2 COL18A1 ASNS CD40 KCNIP2 AKR1B1 ITPKC DYNC2H1 IL17A CBS MTPN S100A1 CDKN1C CD4 ACAN THBS1 MYLK CSRP1 LDLR CDH23 CFLAR SPG7 SERPINA5 ZMPSTE24 HCAR2

Column: Table_6.XLSX-Myocardial_contractility-Gene_Symbol
Genes (1803): PTPRU PRC1 CXCR4 CHRM2 ITGAM SCARB1 ITGA9 NME2 TOX ACVR1B KCNH2 NHERF1 ARNT KCNJ16 FBN1 ITGB1BP2 LIPG CYP3A5 FAP YY1 BAP1 LPL SRA1 CYP2B6 ACTN2 ABCC8 HBB LIMS3 TES MXI1 NHLRC1 NR1H4 CXCL9 PAWR MTPN POMC BCL2 TPO DIO3 PITX2 PPP1R3C POPDC2 AKAP13 ACTA2 TEC IL1RN IL12A TUBA3C KRT84 CD63 COASY ADRA1A IL3 COL1A1 FHL1 IL2RA IL4 SEC23IP NCF1 H6PD TACR1 PTGFR EPRS1 PPIA NCOR2 MMUT F2R GSTCD PDE4B IRF1 PYY EDA HEY2 PIK3C3 AHNAK C3 SMN1 TIMP2 PF4V1 CX3CL1 STAT1 GSN NR1I2 TUBA3D GAB1 ABCA4 ULK1 ACOT11 ADM2 SOX2 IFNG MEFV ARRB1 HSPB1 HAVCR2 ARRB2 COX8A AURKAIP1 SLC3A1 VCL NSF P4HB MYH9 CHRM4 CHGA KITLG GAL BAX FASN MYH6 CD44 NT5E VDAC1 ADRA2C CAMK4 MAP2K3 KLK1 SSB LEP PPP1R1A MYL4 FN1 RAC1 DNM3 CD14 ANPEP HNF1A HLA-G KCNMB1 NLRP12 SLC25A16 NANOG KCNMA1 VCAM1 SRF TYR TSHR ANG CYSLTR2 NTRK1 MIP OXTR FLNA TFRC ACE2 TSHB ANGPT2 PRDX2 C5AR2 DICER1 NEDD9 DCTN5 GIMAP5 MLC1 GRIA1 PTGER1 GIP THY1 ALDOA SOD1 LEPR CADM1 AKAP6 RNF138 NGF S100A1 MET UTS2 FGFR2 ZBP1 DSG3 PTAFR EDNRB MPP2 CDH5 SPEG HOXA9 ITGA5 EDN1 PADI1 ACKR3 TDO2 EIF2B1 KLHL27 HDAC9 KCNK2 MIF SMN2 ACO2 MCF2L2 GCGR IRAK4 LMNB1 TPM3 DROSHA EED SPINT1 CANX SPG7 PVR SLC4A1 COL17A1 ADH1A AKAP7 CCHCR1 EPAS1 MT-CYB MMP8 BDKRB1 RNLS COL4A4 TLN2 COL14A1 ELP1 NACA FKBP1A KCNJ3 MYL7 OPRD1 CPT1A B3GAT1 ASPA CASP3 APP MYO1G ACADVL VWF ATF4 PPID PAG1 SLC12A2 TNFRSF1A COL18A1 SDHB TXN MTNR1B CELF1 COL1A2 CRP UNC45B SUCLG1 F10 SLN ATIC RACGAP1 USP11 CACNA1S ADCY10 MAPK8 APOO FCGR3A PTGS1 CFI EPB41 EDNRA ZFPM2 MT-CO1 EPHX2 PDE4DIP KCNQ1 CASP12 CKM PIK3R3 FRZB SERF1A BID IL17F GRP DBH TRPC6 ADRM1 ECE1 PSEN2 SERPINA1 MYBPC2 RRM1 ING1 CD38 PRDX6 CDH17 ZC3H12A MTMR14 PI4KA NOS3 MAPT NCOA1 MYOZ3 PLCB4 PLXNA2 BAD GHR OTC TRHR APOB TLR9 SRI CITED4 XBP1 MAPK1 TNNI3K LTB RGS2 UCN GEN1 PIK3CG PLD2 ZAP70 RBM20 OLIG2 HBG2 TMPRSS11D CCND1 EIF4G1 ADRA1B CHRM3 HDAC4 TMEM43 ZMIZ1 PPP2CA IRS1 SLC8A1 KCND3 ATP1B4 PTEN SERPINA5 REN IAPP AGRN ESM1 KCNB1 LPAR1 SAV1 CHRNA3 PTGER2 CYBB HCN2 DDR1 THRSP SMARCA1 RASA1 DYNC1H1 PARP3 CCL2 GRIN1 UCP3 PON1 CAMK2D EGLN3 TRPM5 ATP7B PLXNB2 HSPG2 SERPINE1 ALOX15 THBS4 HTR4 PRAP1 CEACAM5 BMP7 SAR1A ARFRP1 CRYAB PDE2A CIB1 PML PDK1 GNAT1 NCOA6 INSR GOLGA6A HTRA2 CD28 GJA5 TNFRSF12A ETFDH TBXA2R KCNE3 PPARA HMBS CTSB APEX1 FXYD1 RAF1 P2RY2 KCNE1 RHOB ALDH9A1 P2RX1 CAV3 CNGA2 CA5B TRIM63 TRPV1 ANXA2 CCL21 MAP2K6 MYOCD ATP1A1 PDIK1L EDN3 CSF2 PRKRA REL CD151 GORASP1 CCL4 CYBA MAP2 KCNJ1 KCNE4 ANKRD1 NR3C1 ACTG2 ADCY8 FUS ITGB1 P2RY6 MBP LNPEP PSG2 MAPK9 COMT TGFA DGCR8 PLA2G4A MNT EEF1A2 PRM1 RAN FLNC PLN ADRB1 MKI67 GH2 ROCK2 AAAS CD160 NOC2L PPARG NME1 PRKAG2 SDHA SLC7A2 MMP3 MYH14 PDE3A AK2 IMPACT CAMTA2 SESTD1 GBA1 EIF4EBP2 TXNRD3 SFTPA2 PIM1 CD40 FPR2 REM1 ADD3 SRL ATP4A SLC17A5 DNASE1 CEBPA MAP1LC3A ATP2A2 GAB2 ESR1 FLNB CTSL THBS3 FAS HSPA5 CDC42 NDUFS5 PDHB ITGA1 GBX2 NFKB1 TPM2 XPO5 EDC4 FGFR1 KCTD11 UCP1 MMP13 CA8 SMC3 S1PR3 NPPC PXN PARP2 CASD1 CHRNA4 CALCB PTK2B HK2 DSG2 FGF23 MARK2 KCNJ4 TGFB3 CNR2 PDPK1 DMD PPP5C GP1BA CRTAP TF MT-ND2 PYGM TIMP4 ISL1 CAPN2 GGT1 PARP1 PDC FOXG1 NR3C2 RPA1 CDK16 GCA LGALS3 TUBA1A CDK2AP1 SMAD5 MCM2 MAP3K11 TRIM21 H4C16 MMP7 LRP1 ADIPOQ GPRC5C HTR1B SH2B3 MB GHRL TCEAL1 ELANE OGDH DNTT SPHK1 TEK WWTR1 NUDT1 FSHB SLC29A1 PIK3CD TRPV2 CDKN3 CAPZA1 TGFB2 STAT2 ABCC1 GCNT2 TH CYCS MAP2K4 ATP1A2 NPR1 CYSLTR1 TNNT2 NDRG4 BRAF TTR GSTP1 CSF1 SLC16A1 TIGD7 CNR1 HSPA1A CIC AKAP5 KRT23 VIPR2 STAU1 PKN1 CASP1 ABL2 B3GLCT MT-CO2 TRDN PLAU KCNJ2 CHAF1A IL6R SIT1 ITLN1 KNG1 TNS1 CLCNKB PPP1CB SNAPIN TRIM13 TNPO1 IKBKB PPP1CA PTGER3 MT-ND1 SRSF1 FGF2 DNM1L KCNJ8 JPH2 SCN4A PLAT IL23A HSPA4 MYCBP2 IGF1 CAPG ATF6 TNNI2 CD40LG BUD31 HLA-A GDF5 GPT P2RY11 AK1 CREM CDH1 GFER IGFALS PRKAR1A ATP2A1 PRKD2 TK2 CORIN CHKB PLAUR MYBPC3 MRTFB CELF4 LBP PKD2 OPA1 CDK5RAP1 GRK2 MYOZ2 LIMS2 ADORA2A CSN3 HMOX1 RPGR CRMP1 PMP22 XDH ETFA KCNA4 PIK3R4 TMPO PTGDS NOX4 AANAT UTS2B PRKCZ HAVCR1 SLC3A2 EZH2 PAGE1 RAPGEF3 ANKRD2 CDKN2A WARS1 COL4A3 GLP1R S100A10 IQGAP1 GFPT2 SMAD1 EIF2A BNIP3L NPY TRAT1 PMP2 NDUFA13 IVNS1ABP TIPARP JUNB LY96 CDO1 VIP GPLD1 SLC14A2 SFTPD APOE DBP LIF MARCKSL1 RGS4 ANXA1 PIK3R6 CACUL1 MAS1 APLN SLC22A5 CKB SGCB GHRH CBR1 PASD1 SLC38A2 MTM1 PLEKHB1 IL6 GDNF CYP21A2 MAGIX GIPC1 ACADL HGF TYK2 MSMB ACTN1 MAP2K1 EPOR TBXT TXNIP GNAI1 ID1 RET VIM ERG TBX1 CELA3A LYZ PMEL MMP2 PTHLH NEB SHCBP1 PCK2 CA2 NDUFS2 EIF4E MEF2A MAPKAPK2 COL3A1 GHSR MYLK3 DES FXYD3 CALCR ALPK3 B4GALT7 COX11 SGCD THBS2 IL16 CD68 MAPK14 NPNT TNFRSF9 RNH1 PPP2R5A EMD HTR7 GRB10 ADCY6 SLC8A3 KCNJ12 MYOZ1 BMP4 ENG RP9 GPR158 OPRM1 CXCL10 CD59 STK3 CDK20 APLNR IRF3 PLPP1 LMNA MCL1 ACTA1 NES EDN2 OLR1 EGR1 KCNA5 GC CRHR2 ATP2B4 IGF1R KLF1 RELB NR1H3 OSM PPA1 CNGB1 AHR ADRA1D PAPPA NKX2-1 EVA1C RHOA GSK3A EGFR JUP HAX1 ITCH RRAS RPS27A HRAS MAPK10 BNIP3 SLC25A19 SUCLG2 GSTA1 SCN2A FADS1 TBXAS1 FGF4 PROS1 F2 PDGFA MYPN VPREB1 C5AR1 FGFR3 PLCB1 IFI44 MSR1 NCOR1 LATS2 LAMP2 DSP PKLR PGAP3 SLC4A4 NPPA SIRT1 ATP12A ATP2B1 ATE1 FSD1 SNRNP40 TBX5 FIS1 EZR DDIT3 GATAD1 FXYD5 CRH CSRP3 TFPI SKIC2 HADHB P2RX4 F13A1 PNKD GATA4 HDAC6 PFKFB1 IL10 TPPP3 KDR AACS SPP1 MAOB PRNP IL17A GATA6 PROM1 MTNR1A GABBR1 SLC26A3 CXADR PDE4A AGT ATP5PD PDAP1 ABCC4 SSR1 IL2RG NQO1 NHERF2 MMP14 FKRP F2RL3 CELF2 SMAD2 NOX1 FKTN RGS19 ERAL1 GPX1 SP5 CASP8 ADCY1 PIK3CA SST POLG CSRP1 PPP1R12B ACP3 HMOX2 SMAD4 ICAM1 COMP ITGB3 PPP3R1 CHPT1 STK4 LAMA4 MYH11 XPO1 KCND2 TGFB1 RGMA CST3 FGG PDHX GSS PPP2R3B FBXO32 FOXP3 CXCL12 GREM1 MINK1 ATP2B2 ADORA1 ACHE SLC5A5 ATP8A1 CENPF CXCL2 PIK3CB RNF19A ABL1 ATP1B1 SPINK1 GRK6 SMAD7 F2RL1 TOP2B PAX3 CUX1 AKR1C1 ALPI SRC ADCY7 SP8 ADAMTS13 CD46 PRKCB INS MAPKAP1 PRKAR2A TGFBR1 IL5 TCAP ALOX12 P2RX5 DLD BMPR1A TAF1A RBPJ JUN CD2 NDUFS3 RETN ANTXR2 IFNA1 RAP1B DYRK1A ATG5 SOCS3 HLA-DOB FABP4 CXCL8 CGB5 UBC MBNL1 KAT7 PCNT NONO XK RYR2 CLTRN HTR2B IL1R1 ATP6AP2 COLQ GDF15 PAGE2 TNNI1 DUOX1 MCM5 MECP2 NCOA3 GRK3 NPPB HRH2 TNC PGK1 SLC2A5 TJP1 ATG7 VCAN TFAP2A ARFGEF1 TSPAN31 MEF2C NEXN MUC5B SH3BP4 GNAS AOC3 RAP1A ELK1 NR4A1 SH3RF1 DSTN LPAR3 IRAK1 NACA2 AR GJB2 CA4 SUGP1 NF2 PRL CAT SOD2 TNNC1 TRPC4 PPP1R12C ZFP42 VASP ITGA6 COQ7 TLR7 ADIPOR1 HEY1 SFTPC ATP2A3 NRP1 ACTC1 UBL4A RCAN1 S100A8 CYP1B1 JUND IRX1 NCAM1 BAG3 SRSF2 SSTR2 KIF20B GPR160 COQ9 CETP GJA1 C12orf57 BEST1 PSEN1 PPARGC1A SLC9A1 GATA3 SCN3A NPTXR PVALB AVPR2 TBX20 CSF3 SELL DLG4 ECT2 SPHKAP PDYN HAND2 SH2D1A YES1 CEBPB PNPLA2 APOA1 KCNJ5 LSR IDH3B POLR3A KCNIP2 IL11 ACVR1C CFB HMGCR GPR78 CYP1A2 LAMP3 SCN5A MYL12A GNAQ OGT SOD3 CAMK2N1 UBASH3B FOXD3 ATF2 NPR2 EIF2S1 TPT1 SLC6A4 SPRY3 CD69 IGF2 MDM4 F9 SERPINA4 GATA1 CD47 HCN4 MYEF2 TAGLN2 GLRX DRD2 PDK4 PDE8A KCNJ14 MYL1 PTBP1 CTNNB1 ATN1 NDUFS4 CAPN1 POR GK STK24 KRR1 ADRB2 CARTPT QDPR ITGAL MYL9 TJP2 BLVRB ITGAV DAG1 S100G MPO PDCD4 MYH7 PRKCD SLC2A1 NOS2 PIK3R5 MAP3K5 RNF123 RUNX2 PGC FBLIM1 TGFB1I1 AQP1 CALR GSR SPTLC1 STK25 ITPR1 GLDN AGTR1 HTR3A CHKA PFDN1 PLG AGER AKT2 PIK3R2 PPEF1 DUSP2 TAGLN AIFM1 SLC5A7 BIN1 SLC7A10 NPR3 SCN1A CDK2 OGA SLC2A4 MYDGF PIP5K1A DNAH8 RBM24 TNNT1 BRD1 GLRA3 EBP PLEKHO2 EIF4A2 HTT ABO NUDT6 TUBA1B CASP9 CD8A CCL26 PLA2G1B NKX2-5 CACNA1C PIN1 CLYBL CALCRL IMMT TNNT3 PDLIM5 BGN CCR2 NFATC3 MYCN MYL6B SP6 KIT DUSP19 HPS1 NGFR CCK EP300 AKAP10 S1PR2 RPS6 GJC1 BMAL1 CACNA1D POU2F1 CTSG ACP1 KCNE2 KLF4 ALB SLC4A2 RRM2 FKBP11 TPSAB1 MLXIP SLC7A1 EPHB2 ANXA5 HSF1 SLC4A3 PFKM SPRED1 SNCA IL18 FOXO1 MYH3 S100A2 PRKG1 S100A9 ATF3 MYL3 PDP1 INTU S1PR1 JAK2 PHACTR1 PDLIM3 ZEB2 DEFA5 TFAM CPT2 REST ROCK1 ITGB2 PRKN KRIT1 UNG ADCY2 LPP NEBL CACNA1E CYP2J2 ENO1 IGFBP3 IGF2BP2 SP2 ACADM SRPRA UGCG RUNX1 IGFBP6 TRPC5 VHL STXBP3 PDGFB TRIM55 HIF1A ANXA6 PTGER4 ALDH3A1 FASLG PROKR1 DUSP1 BECN1 AFF1 MYH10 STAC3 RGS1 OLIG1 SBDS PPARD MAPK6 ERBB2 BPI CARD16 BAK1 DSC2 PDE5A FGF1 EIF4EBP1 ADM ATP1A3 PDE7A OPRK1 TUSC2 TAC1 PRDM16 P4HA1 MMEL1 NRCAM NNT GLA HSP90AB1 APLP2 CS TNFSF12 THPO FAAH MBTPS1 PI3 EXTL3 PTH IL1B TPM1 P2RY14 B2M IL18BP ATP1B2 AOC2 STAT6 LRPAP1 ENPEP IL36RN CIP2A TRPM7 ELN PKN2 LIMS1 ARHGEF2 RPSA GAPDH SH2B1 MME TNFRSF14 SGCA MYL2 GCG BAG1 ITGA2B INHBE TXNRD2 HDAC1 MAPK3 CILK1 SLC27A1 LDLR ACTN3 VDR NAA10 CD36 PRLH THBS1 GPX4 HTR2A CASR EGLN1 PNLIP MYD88 HPX PPP1R13B CAMK2G FTL DUSP5 ATP2C1 CP TFAP4 FKBP1B OXT P2RY1 NOCT LCAT TLN1 TRH EREG TLR2 LDB3 LCK TLR3 ABCC9 CTSD ENO3 TBX21 CDKN1A PCNA EIF2AK2 ITPR2 TNF HESX1 NOS1AP ESR2 SIGMAR1 PDIA2 KCNJ11 SNAP25 MAPK11 CYTH3 CHAT NDUFB6 MAL MYOG NR5A1 RAPGEF4 KL ASAP1 ASPH PRKAA2 ZNF260 ILK NFE2L2 SPRY2 SLC22A12 SART3 GJB1 DGCR2 HRC SLC38A4 IL10RA PKP2 EMILIN1 SERPING1 SKAP2 ACTG1 PPP1R12A LY86 VEGFB BMI1 AGTR2 UCHL1 KIF23 ALDH7A1 AKR1A1 SP3 RXRA VEGFA ACSM3 ACP5 TICAM2 RHD SLC9A3 ADRB3 CTNNA3 TPR ACAD9 SP1 ADK NCF2 CRHR1 HMGB1 STAT5A DPP4 MSRA PPP1R13L ITGA4 LAMP1 NOX5 ENTPD3 GLRX3 PRKCE NEUROD1 TREM1 PDE4D MYBPC1 PRKD1 ZFP36 CBS UCP2 ADCY5 ACKR5 KRT85 PKD1 PAK1 CACNA2D3 SELP MYLK2 PITRM1 IPPK CPB1 HPRT1 SUMO1 KIR3DL1 THRA NOS1 SPRY1 SETD2 TGFBR2 UCN2 DAPK3 UTS2R HRH3 SKIL NAT2 SERINC3 PGF TTN RYR3 IRS2 CACNA2D1 BIK CTSK CAST APRT NUCB1 MSTN VTN SLC6A2 RPS6KB1 MYC NAMPT TRPC1 PROK2 HSPA8 SMARCA2 KCNN4 MRTFA CTF1 FHL2 PFKFB3 KCNN3 CD34 SLC29A4 ADCYAP1 BDKRB2 ITGA7 MMP1 TCEA1 FLT1 ADA GPER1 TLX2 SMARCB1 GATA2 RARA TMOD4 LRP2 AKAP1 DPF3 CTNNA1 SLC33A1 MDH2 SMAD3 RORA ATP5F1E NTSR2 TIMP3 CD4 THRB SFRP2 PAFAH1B1 GRB2 ERBB3 ERBB4 CAP1 ALDH2 BMP2 NTS MPL KCNC1 CHRNA9 SELE TNNI3 NDUFA12 PRKCG CD53 NDUFB8 CREBBP EGF CAV1 HSPB2 ODC1 PENK CACNA1G PDE3B TNFRSF1B EIF1AX HLA-DRA ADCY3 COMMD4 HSPB6 MTHFR HFE GTF3A PECAM1 CDH2 CREB1 CELSR3 HDAC8 TNFSF10 STIM1 TRPM4 TRPC3 C3orf18 PDK2 YAP1 PARVB ACTB PRKCA NUCB2 IL1A SLC8A2 AURKA CFTR FOXO3 MFN2 SLC26A6 LOX PTPRC S100A6 PLA2G2A KRT8 AKR1B1 ACACA FDPS TDRD9 CSK MMP9 DOLK MYLIP DAP CD79A TXN2 PTK2 ADH5 SLC22A3 EPO RHOD NFKBIA GSK3B CALML6 GRK1 FBXW10 IFNA2 CFLAR CD55 TLR4 PCLAF GABRA3 RPIA ME1 SMARCA4 AVP PRKAA1 SAMSN1 ACE GTF2A1 STAT3 SAG SLC9A2 CYP19A1 POU5F1 NEU1 FPR1 PIGN KHDRBS1 PTPA LCN2 FOS SLMAP TSPO TAT MAX KISS1 PTGS2 PLCG1 SLC4A5 UTRN IGBP1 PLA2G7 GPBAR1 ANXA7 MED1 EXOG IL6ST SERPINC1 TPM4 GAA IRF6 DUSP4 ANGPT1 TAC3 P2RX7 FLOT2 TERT RPS6KA1 H2AC25 SCN8A COL5A2 PEX2 SLC18A3 CD33 ANK2 HSPD1 COX4I1 TTPA TIMP1 ITGAX CACNA1H JMJD6 COQ10A AKIP1 ITGA2 GRK5 PDF P2RX2 CBFA2T2 PRSS1 EIF3K ZFYVE9 SLC24A3 FERMT2 ALLC MYLK CALCA STX1A SIRT2 HRH1 ABR PER2 MMP12 RAMP2 BCL2L1 FOSL1 G6PD RASGRF1 PIAS1 OCA2 TAX1BP3 TRIM54 CCR5 DLL1 STK11 RYR1 AKT1 GNRH1 TMEM54 GFPT1 S100B CAV2 S100A12 CASQ2 PIK3R1 MON2 KRT83 CUZD1 PAOX ELAVL1 CYP1A1 IGF2R STK16 HDAC2 VIPR1 CRIP2 ESRRB SLC45A2 NOD2 PEBP1 BDNF CARD11 IZUMO1 NRG1 MTTP CCN2 ADORA3 HSP90AA1 TLR5 IL1RAPL2 MAP3K7 SLC4A7 IL2 BIRC3 CTNS TRPV4 MLYCD SPARC PRKAG1 SCD BACE2 PAEP DMPK RORC TP53 KCNJ18

Column: Table_6.XLSX-Reduce_the_preload_of_heart-Gene_Symbol
Genes (695): MCM8 NFATC3 CCHCR1 DVL1 APLP2 PTGS2 MLYCD BAD TAL1 NOX5 SLN HAS3 PPP2CA ESRRA ATP2B4 VEGFA MYLK3 HSFY1 EPO DNM3 FZR1 MRPS30 NR5A1 DEGS1 CASP8 LMNB1 MEF2A FGFR1 LCN2 SELE PDE3B NPR1 MAP3K10 LDLR STK38 MYOZ2 CRHR1 HAS2 SH2D1A PDGFA OCA2 CASP3 AAAS POU2F3 SMN1 EEF1A2 OPRK1 PLG PEX2 DNMT1 RRAD FGF2 LTB STYK1 DBP SLIRP PLPP1 TIMP1 AOC3 TFPI LMNB2 SKAP2 SPAG9 FAS CHGA GRK2 PDE4DIP PRSS2 MIF PPA1 HTR3A CD40 STAT3 PDGFB CORIN HAL AGTR2 ACP3 GNB3 THRB PARP1 PTPA PPARG CCNB1 SMAD2 MMP1 AVPR2 PRKCA MEF2C THRA GRK3 IGF1 TNP1 PTPRC CYGB SPINT1 ADCY10 PVR B2M PASD1 DCTN5 CCN2 GEN1 CRH IL1A TG DLL1 MAPK9 MAPK8 PDE4A ATP2A3 PPP5C GRK1 TMEM54 ELAVL1 ITGAM HRH1 BCL2L1 PRKCB CPT1A ADIPOQ HDC APP PKN1 TIMP2 TEC FKBP1A TRIM55 SYNPO2 GDF15 HSF1 ENPP1 ADORA2A VWF THBD NFKB1 SNAP25 SAR1A LEPR PPP1R12A DNTT ADRB1 MBNL1 SERPINE1 TSHB INTU NUSAP1 ALOX12 G6PD CYP2J2 CRIPTO3 PCCA RGS1 PDAP1 MMP2 ANGPT1 APEX1 PDK1 ZAP70 PDE5A CYP2B6 SOD1 PDP1 FIS1 BIRC5 BCL2L2 TNFRSF1A GRK7 LEP PLXNB2 MYEF2 CD38 CS PTX3 TRPC1 EDN1 FEV PAGE1 CCL4 MMP3 ASPA NUDT6 SLC9A1 PLCG1 PCNA ELK3 CSF3 BEST1 ATF2 MAP2K1 CYBB DDHD2 AHSP PDLIM5 ERBB2 RETN PRKAR2A KCND2 NOS2 CEBPB MED12 MVP ADK PTH RAB40B ECE1 PPP1R12C MRC1 CPM ACE SPTLC1 ICAM1 LIF CDK20 APLN PAGR1 IL1B IL3 CAP1 ACD PIGN TLX2 JAK2 CRP MYBPC1 RPS27A MAPT PTBP1 F10 PTEN PRKCE ESR2 DSG3 CCL2 MGA CHM RGS2 ALPP MMP14 CD59 HMGCR ELN GLP1R HDAC4 IVNS1ABP PTK2 GPR22 FGFR2 BDKRB2 IL1RAPL2 ADRA1D TLR3 TLR2 MFN2 GIMAP5 FCER2 CHML COQ10A LY86 PKM CASP1 ECI1 SOD2 AGRP KCNA4 ITGB3 APLNR TLR4 PKD2L1 STXBP3 HES1 PFKL CST3 KIT PPBP GSTCD GNAS AGTR1 OXTR PIK3CA TNNI1 CD55 VEGFB CNR1 TAC1 PNMA2 TNNI3 NR3C2 NBL1 KCNA5 EPRS1 TGFA VASP FMN1 MFN1 EDNRA NEIL1 PDF IL4 ACTC1 MYOM2 SLC22A5 NPPA PRKD1 ACTA1 RNF138 SPP1 CASP9 BAK1 MAPK3 SON POLR3A PRKN ICAM2 AVPR1B GRK5 QDPR PDHX GRK4 BMPR2 CALCRL SASS6 KCTD11 RNF123 ATP2A2 CLU CALR PRM1 RPS6 MPO EGF HTR4 BMPR1A MOAP1 NTN1 DEFA6 GHRL ASAP1 TTN CALCR MYCBP MYLIP NPY NGF TIMP3 PPARGC1A MAPK6 AVP FXN NQO1 ALOX5AP GSTM1 CHRNA9 ERAL1 EBP VPS72 CD44 LMNA PLN SETD2 DMD MIP ADRB2 APAF1 CP EDIL3 TNNT1 CHRM2 LOX IDH3B APC NR1D2 SCN5A SERPINA5 DES ABO MAP2K3 PTPRU S100A10 NEXN ASPH PKD1 HLA-A IGF2 RGS4 TBXAS1 PITX2 MMP9 TXNIP CAMK2G MMP7 CD4 TNC GIP RGMA RNLS LPL ACACA ATP5F1A FKBP5 CILK1 IL23A STAT1 HSPA9 NFE2L2 HBB SLC8A1 RYR1 DPP4 MB MAPK1 NF2 ESR1 PLAT ALB PPARA TSC1 ALPI FASLG TGFB2 HAS1 SERPINE2 PPP1CA REN MYH6 CCL26 AVPR1A PPM1B FBN2 GJA1 DLG4 LONP1 LRPAP1 BRAP GRK6 HBG2 HTR2B PRKAA2 PPP6R2 GPA33 TP53 F2 SOD3 STK38L LY96 KCNA2 IGFBP4 ADM CASQ1 GPX1 SLC24A3 UCHL1 UCN2 SRF PDHB TAOK1 ERAP1 MKI67 CYP21A2 HSPD1 PFKM PTPN1 C5AR1 PNKD CSRP3 PKLR CYCS TNF CYSLTR2 SST CRLF1 MAPK10 PDE1A DNASE1 RYR2 PER2 POMC IL33 PDE4D ACRV1 HAND2 OPRD1 CTSH PGF PLCB1 CD8A IL2 HTR2A PRKAA1 INS TNNC1 CYP2C9 DSP CARD16 GNAT1 ADCY1 CAMK2D PSME1 SLC2A1 TGFB1 CCNA2 VGF IFNG UTS2 PECAM1 SGCD IZUMO1 HLA-DOB MYL2 HTR7 KCNC4 ITGAL CILP2 BCL2 GGT1 CSH2 HFE AKT1 CR1 CALCA CBFA2T2 EDNRB H2AC25 TNNT2 KCNC1 TIMP4 CRMP1 KCNN4 GJA5 ALOX15 CREB1 CKB AURKAIP1 PDK4 STIM1 IL10 NHERF2 NR4A1 GPT CD40LG GHSR PIK3C2A GSK3B RAF1 MSMB ETFA GZMB CD36 ARG1 HSPA5 JUN ADORA1 EPHX2 FLNB GLI3 COL1A1 SLC6A4 HIF1A ATP1B1 RGS3 CXCL8 HSPA1A ANXA7 GAA IL6 SRC IL18 GCG FUT2 IL17A MYH7 TNFRSF1B SELPLG DUSP2 SERPINA1 ITGA2B BCL2A1 NOS1 CYP3A5 BTLA CCL11 GCK CCNE1 ITGB2 ILK MCAT RGS5 MET EGFR FOS GATD3 ALOX15B KCNB1 MYLK ADRA1B GSR HGF DCXR MYH14 ANGPT2 UQCR11 PAOX KITLG PGD TRDN VCAM1 BRCA1 PPP1R14A PRKCD ENG CTSD MECP2 GAPDH CAST EED S100A9 CAT KCND3 CTRL ZNF395 SSTR2 SLC5A5 S100B IL9 MME CDKN1A HAND1 HMGB1 HP1BP3 DBH PIGA CAMK2N1 NPPB SLC2A4 AKAP1 DUOX1 ALDOA SHH AKAP13 RHOD CXCL9 TRIM63 VIP CAV1 KRR1 ALOX5 ACO2 PRL CCN1 S100G SAG XDH BOC FBN1 PDE3A CPB1 TLR9 MYC KCNQ1 NR1I2 KDR NOX4 NOS3 EXTL3 MAPK14 NR2C1 GPRC5C TPI1 KCNJ5 NPPC PRCP MYL6B DRD2 CTF1 ELP1 HMOX1 RHCE SMURF1 SCN3A FKBP1B EPAS1 UCN CNR2 APOE AGT MAX IPPK BDNF TFAP4 KNG1 ADCY7 PLA2G1B HSP90AA1 TRH EGR1
